Paper: PMC10274924
Source: Rummagene, which extracts columns of genes from supplementary tables. Genes are given as human symbols even where the study used another organism, and not in the table's order.

Column: media-4.xlsx-SupTable4-Table_S4_Strains_used_in_this_study
Caption: Tamp strain was determined as the median value of these replicates in each condition (**Supplementary Table 1**)
Genes (8): AK2 AK5 AK7 AK3 AK4 AK1 AK6 AK8
